Paper: PMC4685510
Source: Rummagene, which extracts columns of genes from supplementary tables. Genes are given as human symbols even where the study used another organism, and not in the table's order.

Column: Table_4.XLSX-Sheet1-Table_S4_Kinome_profiling_of_selected_inhibitors
Caption: Click here for additional data file
Genes (198): ABL1, AKT1, AKT2, AKT3, ALK, ARAF, AXL, BLK, BMPR2, BRAF, BRSK1, BRSK2, BTK, CAMK4, CAMKK1, CAMKK2, CDC42BPG, CHEK1, CHEK2, CLK1, CLK2, CLK3, CLK4, CSF1R, CSK, CSNK1G2, DAPK1, DAPK2, DCLK1, DCLK2, DDR1, DDR2, DMPK, DSTYK, DYRK1B, DYRK2, DYRK3, DYRK4, EGFR, EPHA1, EPHA2, EPHA3, EPHA4, EPHA5, EPHA6, EPHA7, EPHA8, EPHB1, EPHB2, EPHB3, EPHB4, FER, FGFR1, FGFR2, FGFR3, FGFR4, FGR, FLT3, FYN, GRK1, GRK2, GRK3, GRK4, GRK5, GRK6, GRK7, HCK, HIPK1, HIPK2, HIPK3, HIPK4, IGF1R, INSR, IRAK1, IRAK4, ITK, JAK1, JAK2, JAK3, KSR1, KSR2, LATS1, LATS2, LCK, LIMK1, LIMK2, LRRK2, LYN, MAK, MAP2K1, MAP2K2, MAP2K3, MAP2K4, MAP2K6, MAP2K7, MAP3K1, MAP3K2, MAP3K21, MAP3K3, MAP3K6, MAPK10, MAPK3, MAPK8, MAPK9, MAPKAPK2, MAPKAPK3, MARK1, MARK3, MARK4, MELK, MKNK1, MKNK2, MUSK, MYLK3, MYLK4, MYO3A, NEK1, NEK11, NEK2, NEK3, NEK4, NEK5, NEK6, NEK7, NEK8, NEK9, NIM1K, NLK, NTRK1, NTRK2, NTRK3, PAK1, PAK2, PAK3, PAK4, PAK5, PAK6, PASK, PEAK1, PIM1, PIM2, PIM3, PLK1, PLK2, PLK3, PRKX, PTK2B, PTK6, RAF1, RET, RIPK2, RIPK3, ROCK1, ROCK2, RPS6KA1, RPS6KA2, RPS6KA3, RPS6KA6, SBK1, SGK1, SGK2, SIK1, SIK2, SIK3, SNRK, SRMS, SRPK1, SRPK2, STK11, STK16, STK26, STK33, SYK, TAOK1, TBK1, TEC, TESK1, TGFBR2, TLK1, TLK2, TNIK, TNK1, TNK2, TSSK2, TTBK1, TTBK2, TXK, TYK2, ULK1, ULK2, ULK3, VRK1, VRK2, WEE1, WNK1, WNK2, WNK3, ZAP70
